Paper: PMC11623167
Gene lists read by software from the paper's tables and supplementary files (Rummagene). Names were converted to human gene symbols, whatever the organism studied; row order is not kept.

Column: AMS-20-5-157032.nxml-Table_I-Primer
Genes (45): AMBRA1, APP, ATG10, ATG16L1, ATG3, ATG4B, ATG4C, ATG4D, BAD, BAK1, BAX, BCL2, BCL2L1, BECN1, BID, BNIP3, CASP3, CLN3, CTSB, CTSD, CTSS, CXCR4, DAPK1, HDAC1, HDAC6, HGS, HTT, IGF1, LAMP1, MAP1LC3B, MAPK14, MAPK8, MTOR, NPC1, PIK3C3, PRKAA1, RB1, RGS19, RPS6KB1, SNCA, SQSTM1, TGFB1, TNFSF10, TP53, WIPI1
